Paper: PMC8176741
Gene lists read by software from the paper's tables and supplementary files (Rummagene). Names were converted to human gene symbols, whatever the organism studied; row order is not kept.

Column: 12920_2021_991_MOESM7_ESM.xlsx-Sheet1-Supplementary_Table_2_DEGs_between_ImmuneScoreH_cluster_and_other_samples_of_GSE100927_1
Caption: other samples (including the healthy controls and ImmuneScoreL cluster) identified 698 DEGs (Additional file **7**)  Additional file 7. Supplementary Table 2: DEGs between ImmuneScoreH cluster and other samples of GSE100927
Genes (636): PYCARD S1PR4 HS3ST2 MILR1 HAMP S1PR3 CD52 SUSD5 PDPN MYH11 HS3ST1 ARHGAP9 C1QC C1QA GZMB CXCL16 YAP1 CYTH4 MS4A4A TIFAB HCST PSAP CILP LGMN OSM PLA2G15 RNASE1 PPP2R2B SLAMF8 FGR IL17B TDO2 IGLL5 PLXNC1 HOXA6 PLIN4 ANGPTL1 ADA2 JPH2 NTRK3 SIRPG CCL4 HLA-DRB5 MAPKAPK3 IL18 KCNE3 JCHAIN TTYH3 VAMP8 TMEM47 CKB NPC2 LGI4 OAS1 DAPP1 VGLL3 FMNL1 HOXC9 AIF1L HLA-DQA1 SRL TREM1 HOXC4 LDOC1 MYOCD PLA2G7 MAPK4 ADORA2B OLR1 CORO7 CCR1 SASH3 ITGAM CA2 SLC68A1 BIN2 IRF8 SMTN GNAZ MYCL CNN1 CCR7 FERMT2 CTSB FUCA1 HMOX1 RUNX3 C1QB IRF5 APOBR CD163L1 GZMA OASL TAGAP CXCR3 PDZRN4 SPEN CCL3L3 DENND2D CHI3L1 LONRF2 HP NOD2 CYBA TMEM255A MMP9 NCF2 HMBOX1 GRAMD4 LPP CCL3 SGK1 GPR65 PROM2 HAND2 MS4A7 CD68 NTRK2 SUSD1 TBC1D10C CLDN23 SLC6A6 RASL10A PGM5 MEI1 LGALS2 PKD2L1 HOXA7 CD33 LY96 MATK CCR5 LILRA3 BLNK TREM2 INPP5D LY86 NLRP12 GPR179 TAGLN VAV3 TMEM266 VMO1 THEMIS2 ACTG2 RERGL NCKAP1L ADORA3 SLMAP NCEH1 NICOL1 ABCG1 RBM47 CRLF1 DOK3 TM4SF19 RAB9B REEP1 MT1M HAVCR2 HPR SLC25A19 C11orf96 ASPHD1 AKAP12 MS4A14 C2 NLRC4 GAREM1 NECTIN4 SUSD2 SIGLEC9 HLA-DPB1 ABCA1 UNC93B1 LAMP3 ACKR5 CTSL CARD9 TNNT1 DHRS9 CEBPE RGS19 CSTB FTL C16orf89 RASAL3 RASSF2 IFI30 MAPK13 COXFA4L3 SYK TMOD1 LAPTM5 LIPA HLA-DQB2 SPINT1 ARL4C MCAM PPIF SBSPON PHGDH MARCO GAL IL4I1 CAPG CMTM7 TRIM36 TFEC FAM180B CCL7 SYTL1 RAMP1 RUBCNL FCGR2A PLAU CLEC5A DCSTAMP LHFPL2 SFRP1 KCNJ5 CEBPA PLIN2 HSPB8 HK2 NFKBIE ALOX5AP IL1RN SPP1 ARHGAP45 DRAM1 ABCB5 HRK ACP5 FAM20A TNF GRK3 PRUNE2 NCF4 PLTP DES ABCC3 SYNM RHBDF2 TRPM2 ITGA4 APBB1IP PDE6G KCNN4 NCF1 IL17D NGFR ITGAX NFAM1 UCP2 TMEM51 ABCC5 IKZF1 ADAMDEC1 TTLL7 MPP1 FCER1G SLA LILRB4 RASSF4 HLA-DRB1 SELPLG RPA4 PCP4 SPON1 SIRPB2 CD84 HLA-DQA2 ADAP2 RPS6KA1 CD14 BCAT1 CCDC88B SERPINA1 CCRL2 C1QTNF4 HTRA4 KCNQ1 PPP6R1 IL10RA ARHGAP25 FBP1 VNN2 PRAG1 RASL12 C3orf70 SNX10 DOCK2 RBPMS WFDC1 TLR7 CTSH HPSE2 OSCAR CACNA1H FBXO41 FILIP1 CHIT1 P2RX4 BTC CLEC7A VAV1 ARHGAP30 PLBD1 CYP27A1 CD86 SLC47A1 HSPA6 CD6 FHL5 PTCRA CEMIP HLA-DRB4 GALNT15 CD180 AOX1 CXCL10 SLC15A3 C7 ABCA8 MYLK RNASE6 ITGAL HOXC6 CTSS PHYHIP TNFRSF21 LILRA4 LPL COL4A6 GARIN5A DPP4 VSIG4 TLR2 PLEK2 HACD1 MYOC ACTBL2 LRRN4CL ABRACL PPP1R12B TLR1 APOD CD3D IL1B PAQR5 SIRPA RGS5 CASP1 APOE HK3 SLC18B1 SOWAHD ADGRE2 LST1 CCR2 MPEG1 HRCT1 SLC11A1 CIAO2A TMEM176B CTSZ KCNAB1 RASD1 CYRIB SLC7A7 ISM1 PDE4D LDB3 CD300LF LILRB1 VIT ADGRL3 TIPE2 LILRA6 IGSF6 RAC2 DDX60L CACNA2D4 ACADL MZB1 WNT11 GCHFR CD53 ASIC4 NPY1R KCNIP3 C5AR1 HLA-DMB SPOCD1 CSF1R HLA-DRA EGR2 CSF3R HLA-DQB1 APOC2 MUSTN1 PLCB2 TMC6 GUCA2B CACNB2 SIGLEC7 MYL9 ZBTB16 TMEM35A MMP12 RBPMS2 FCN1 TPM2 SLC2A5 CD74 C1orf162 LMOD1 LILRB3 CNIH3 CD163 TIMP4 MMP19 FYB1 KLHL6 TFCP2L1 CCL5 GZMK CD2 MSR1 ALOX15B CTSD ADAMTS14 GBP5 MCEMP1 ANPEP SEMA3D GFRA1 CCL18 SHTN1 APOC1 GPR20 SLAMF7 AIF1 SCD CD83 PLD3 DENND1C NEXN GLA LILRB2 STAC3 STK10 RAB42 HLA-DMA CHRDL1 FERMT3 RASGEF1B IL7R ITGB7 CORO1A PI16 DOCK8 SMPDL3A ATP6V0D2 SLC29A3 PTPN7 PARM1 MRAP2 SYNPO2 HSPB7 PLPP4 SAP25 PTPRC GMIP JAML TMEM37 JPT1 ACTA1 NTN1 DACT3 LCP2 GM2A GALNT16 MMP7 FGD3 SPEG CSRP1 SEZ6L2 BID CSRP2 TSPAN8 KCNJ8 SLC31A2 PITX1 WDFY4 ADRA2C GPNMB SIGLEC15 FCGR2C TMEM61 FAM78A PCDH20 HOXC8 FCGR3A MNDA RGCC LCK WNK2 CXCL8 SCARB1 HCAR3 NR4A3 LGALS9C CYBB PLA2G2A SPARCL1 P2RX1 ADAM8 SORBS1 THBS4 MXRA5 KRT31 GPR137B MREG STAC2 FLNC ALOX5 ASCL2 CXCL1 ADAMTS1 MTURN TBC1D2 HPSE NBEA STAB1 CD300A AQP9 C16orf54 HCK COTL1 CD37 FCHO1 EVI2B CPVL CIITA NPNT HEY2 ITGA7 SLC1A3 RYR2 ARHGAP27 BATF LTB AVPR1A CXCL14 KYNU TMEM176A TMC8 P2RX7 MYO1F LILRA2 ITIH3 CYP27B1 CFL2 PDE8B TNNI2 LSP1 CRYAB DIO3 PPP1R3C PLN PARVG MS4A6A RNASET2 PTPN6 SDS HLA-DPA1 SIGLEC14 HCLS1 MYRIP ITGB2 GALNT6 IGLL1 CXCR4 MFSD1 SIGLEC1 PTGS1 TRAF3IP3 EMILIN2 SLCO2B1 SCRG1 MAFB SLC37A2 MYO1G NRIP3 FBLN1 DCANP1 RGS1 ABCC9 KCNA5 MYOM1 CASQ2 HSPB6 CD36 ADCY7 CD300C STRA6 TRIM14 VNN1 LGALS9 SMAD9 MMP1 ARRB2 TIAM1 PTPRJ AOAH TYROBP IL2RG SORBS2 LRRC2 SCARA5 CCN5 FOLR2 LAIR1 DPEP2 PDE1C TMEM86A FABP5 ADTRP JAKMIP2 BTK IBSP TENT5B SPI1 LYN

Column: 12920_2021_991_MOESM8_ESM.xlsx-suppl_table3_immuneHL_markergen-Supplementary_Table_3_DEGs_between_ImmuneH_cluster_and_ImmuneL_cluster_of_GSE100927_1
Caption: ImmuneScoreH cluster with the other samples (including the healthy controls and ImmuneScoreL cluster) identified 69**8**  Additional file 8. Supplementary Table 3: DEGs between ImmuneScoreH cluster and ImmuneScoreL cluster of GSE100927
Genes (258): CNN1 ABCC9 MREG ITGAM MMP9 SLC29A3 MAPK4 ACTA1 SIGLEC14 IL1RN OLR1 SLA MYOC SLC37A2 ADORA3 CKB TRDN NTRK2 THBS4 SDS LILRA6 TREM1 MCAM IRX1 LY86 MMP7 LGMN GM2A C11orf96 TREM2 MAPK13 ACAN RGS1 TM4SF19 CD84 HK3 HOXA7 MMP12 RASL12 FGR ABCG1 ARL4C LGI4 CILP ALOX15B HPSE MYOM1 IGF2 HS6ST3 APOBR CAPG ALOX5 ITGAX ITIH3 CD37 GAL CSTB WFDC1 FBP1 APOC1 TMEM255A SMOC1 ADAMDEC1 FLNC IL4I1 SPP1 HCAR3 CXCR4 PDZRN4 SLIT3 CD300LF STAC2 OSCAR OSM PLBD1 RYR2 HAMP HLA-DQA2 CYP27A1 ITGA7 ACTG2 HOXC10 ADAM8 HAVCR2 MS4A4A SUSD2 RAB42 CCL4 HS3ST2 FTL PDPN CLEC5A ADRA2C PLIN2 LILRB3 SLC1A3 NTN1 P2RX1 ANGPTL1 TYROBP COL4A6 LILRA4 COMP CCN5 ADA2 SLC47A1 TBC1D2 CACNA1H CEMIP WDFY4 EMX2 COXFA4L3 CCRL2 AQP9 SLC2A5 ADGRE2 AVPR1A MCEMP1 JPH2 ABCB5 HTRA4 HOXA6 TLR2 PGAM2 SLC31A2 CTSZ ACP5 SORBS2 IRF8 PLIN4 UCP2 SGK1 C5AR1 PAQR5 SLC11A1 NECTIN4 ITGB7 HK2 MUSTN1 ABCA1 CD52 CTSS LGALS2 NIPAL4 PLA2G7 VIT GPR20 DES APOE IGSF6 PGM5 TIFAB SORBS1 SCD FHL5 HOXC4 CD68 CRLF1 CHI3L1 CCL3L3 FABP5 CPVL CCL7 KLHL6 CSRP1 NPY1R NCF2 GFRA1 SMPDL3A SMTN RERGL HOXA5 PLA2G2A FCER1G MYH11 HMOX1 CTSL PTCRA TFEC CXCL8 IL18 MMP1 ACTBL2 ISM1 KCNJ5 GPR137B LILRB1 LAPTM5 GPNMB CCL3 CXCL14 NTRK3 MYO1G DACT3 SOWAHD PDE6G CTSB LMOD1 CHRDL2 CD83 HRK SPEG VMO1 APOC2 KYNU VNN1 TNFRSF21 SAA2 PKD2L1 SLAMF8 TMOD1 MYL9 CD300A MYRIP PITX1 CTSD CHIT1 HOXC9 ZFHX4 TBX15 C7 C12orf75 IL1B IFI30 PARM1 SRL CASQ2 HOXC8 CSRP2 SLC15A3 SCRG1 HOXC6 DENND2D ADGRL3 CXCL1 SBSPON C1QTNF4 MARCO RBPMS2 LILRB4 ITGB2 FUCA1 HOXD8 TENT5B AIF1L SERPINA1 CCR1 CCL18 LIPA BCAT1 HLA-DQA1 SYNM CCR5 SYNPO2 LAIR1 SIGLEC7 PLPP4 REEP1
